Paper: PMC12384217
Source: Rummagene, which extracts columns of genes from supplementary tables. Genes are given as human symbols even where the study used another organism, and not in the table's order.

Column: cells-14-01248.nxml-Table_2-Factor
Genes (11): MFGE8 CCL21 IL10 CD200 HLA-E HLA-G SERPINB9 CD274 MIF CD47 FASLG
